Paper: PMC12108789
Gene lists read by software from the paper's tables and supplementary files (Rummagene). Names were converted to human gene symbols, whatever the organism studied; row order is not kept.

Column: biomolecules-15-00692.nxml-Table_1-Protein
Genes (11): RPL3L, YBX1, MRPS5, AGO2, FLCN, MIMS1, HTATIP2, RBM20, PABPC1, KIF5B, EPRS1
